Gene lists read by software from the paper's tables and supplementary files (Rummagene). Names were converted to human gene symbols, whatever the organism studied; row order is not kept.

Genes (28): CCND1, CD14, CD3D, CD3E, CD68, CD79A, CDH19, CDK4, CHGB, COL1A1, CPA3, CRYAB, DCN, FAP, FBLN1, ITGB8, KIT, MS4A1, MYCN, NKG7, PECAM1, PHOX2B, S100B, SERPINF1, SFRP2, STMN2, TH, VWF
Column: 41419_2026_9132_MOESM2_ESM.xlsx-S3-Unnamed_2

Paper: PMC13720200
